Paper: PMC12012772
Gene lists read by software from the paper's tables and supplementary files (Rummagene). Names were converted to human gene symbols, whatever the organism studied; row order is not kept.

Column: dgae480.nxml-Table_2-Gene
Genes (6): MORC2, MCM8, FANCD2, RAD51D, FANCM, ERCC6
